Paper: PMC9793035
Source: Rummagene, which extracts columns of genes from supplementary tables. Genes are given as human symbols even where the study used another organism, and not in the table's order.

Column: sj-docx-1-tej-10.1177_20417314221140500.docx-0-Gene
Caption: sj-docx-1-tej-10.1177_20417314221140500 – Supplemental material for RANKL neutralisation prevents osteoclast activation in a human in vitro ameloblastoma-bone model  Click here for additional data file
Genes (6): TNFSF11 ADAM17 TNFRSF11A ALPL AKAP11 TNFRSF11B
